Source: Rummagene, which extracts columns of genes from supplementary tables. Genes are given as human symbols even where the study used another organism, and not in the table's order.

Genes (878): ABL1, ACP5, ACSL1, ACTB, ACTR3, ADAM17, ADAM8, ADAMTSL4, ADGRE2, ADGRE5, ADIPOR1, ADISSP, ADM, ADORA3, AKAP13, AKAP9, ALAS1, ALDH1A1, ALOX5, AMPD3, ANAPC13, ANKRD22, ANXA11, ANXA2, AP1B1, AP2A1, APLP2, APOBEC3A, APOBR, APOC1, APOE, APOL1, APOL3, APOL4, APOL6, ARAP2, ARF4, ARFGAP3, ARHGAP18, ARHGAP31, ARHGDIA, ARHGDIB, ARL11, ARL8B, ARPC4, ASAH1, ASAP1, ASPH, ATF5, ATM, ATP13A3, ATP5IF1, ATP6V1B2, ATRAID, ATRX, ATXN7L3B, B4GALT5, BAG3, BASP1, BAZ1A, BAZ2B, BCAP31, BCL2A1, BCL3, BEST1, BHLHE40, BHLHE41, BID, BIRC3, BLOC1S1, BLOC1S6, BLTP2, BLVRB, BMAL2, BMP2K, BNIP3L, BOD1L1, BROX, BTG2, BTK, BTN2A2, C11orf58, C1orf162, C3AR1, C5AR1, C6orf62, CA2, CADM1, CALHM6, CALM2, CALR, CASP4, CASP7, CAT, CCDC167, CCDC170, CCDC88A, CCL13, CCL17, CCL18, CCL2, CCL22, CCL3L1, CCL8, CCND2, CCR2, CD14, CD163, CD226, CD274, CD300LF, CD302, CD36, CD37, CD40, CD44, CD46, CD47, CD53, CD58, CD59, CD63, CD68, CD69, CD70, CD80, CD84, CD93, CD99, CDC42EP3, CDC42SE1, CDC42SE2, CDC50A, CEBPD, CEP350, CEP57, CFAP97, CFD, CFL1, CFLAR, CH25H, CHCHD2, CHD9, CHI3L1, CHIT1, CHMP4B, CHPT1, CIITA, CISD2, CISD3, CISH, CITED2, CLDN1, CLEC2B, CLEC4E, CLEC7A, CLIC1, CLK1, CLU, CNOT1, CNPY3, COA4, COMMD1, COMMD6, COMTD1, COPB2, COPS6, CORO1A, COXFA4L3, CPED1, CREB3L2, CREB5, CREG1, CRELD2, CREM, CRTAP, CSF1R, CSF2RA, CST6, CST7, CSTA, CTBS, CTNND1, CTSD, CTSK, CTSL, CTSS, CUL1, CUTA, CX3CR1, CXCL10, CXCL11, CXCL2, CXCL8, CXCL9, CYB5R1, CYP27A1, CYRIB, CYSLTR1, DAB2, DBI, DCAF5, DCK, DCPH1, DDIT4, DDX21, DDX3X, DDX42, DDX46, DERL2, DGUOK, DHRS3, DHRS7, DKC1, DNAAF1, DNAJB1, DNAJB11, DNAJB4, DNAJC10, DOK2, DPYD, DRAM1, DRAP1, DYNLT1, EBI3, ECH1, ECI2, EDF1, EFHD2, EGR1, EGR2, EHBP1L1, EIF1, EIF1B, EIF2AK2, EIF2S1, EIF3E, EIF3G, EIF4A2, EIF4G1, EIF5A, EIF5B, ELOC, EMC4, EMD, EML4, EMP1, EMP3, ENO1, ENPP2, EPHX1, EREG, ESD, ETNK1, ETS2, ETV5, EVI2A, EVI2B, EXOSC10, F13A1, FABP5, FAM107B, FAM13A, FBL, FBXO6, FCGBP, FCGR1A, FCGR2A, FCGR2B, FCGR3A, FCGRT, FCHO2, FCN1, FES, FIS1, FKBP2, FKBP5, FKBP8, FLI1, FLNA, FMNL2, FN1, FNDC3B, FOLR2, FOS, FOSB, FPR1, FPR3, FRMD4B, FSCN1, FTH1, FTL, FUCA1, FUS, G0S2, GADD45A, GADD45B, GADD45G, GADD45GIP1, GAPDH, GAPT, GBP1, GBP2, GBP4, GBP5, GCH1, GCHFR, GDE1, GDF15, GEM, GFM1, GGA2, GGTA1, GIMAP1, GIMAP2, GIMAP7, GINM1, GK, GLB1, GLIPR1, GLIPR2, GLOD4, GLRX3, GLS, GM2A, GNG2, GNG5, GNPTAB, GNPTG, GOSR2, GPNMB, GPR137B, GPR183, GPR34, GPR35, GPR84, GPRIN3, GRINA, GSAP, GSN, GTF3C4, GTF3C6, GTPBP4, GUSB, H1-0, H1-10, H1-4, H4C3, HAPLN3, HAVCR2, HBEGF, HBP1, HCK, HEBP2, HEXA, HEXB, HINT1, HLA-DOA, HLA-DQA1, HMGA1, HMGB2, HMGN3, HMOX1, HNMT, HNRNPM, HRH2, HSD17B11, HSDL2, HSP90AA1, HSPA1A, HSPA1B, HSPA5, HSPA6, HSPH1, HYOU1, ICAM1, ID3, IDH1, IDO1, IER2, IER3, IER5, IFI44, IFI6, IFIT1, IFIT2, IFIT3, IFIT5, IFNGR1, IFNGR2, IFRD1, IGSF6, IL13RA1, IL18, IL2RG, IL32, IL4I1, IL7R, ILF3, INTS10, IQGAP1, IQGAP2, IRF1, IRF2BP2, IRF5, IRF8, ISCU, ISG20, ISOC1, ITGB2, ITGB8, ITM2B, ITPRIPL2, JAK2, JAML, JUN, KCNE3, KCNJ2, KCNN4, KCTD12, KDM6B, KIFC3, KLF3, KLF9, KMT5B, KYNU, LACC1, LACTB, LAMP1, LAMP3, LAMTOR4, LAP3, LCP1, LDHA, LDHB, LGALS1, LGALS3BP, LGMN, LILRB4, LIMK2, LIPA, LITAF, LMNA, LMNB1, LMO2, LONP1, LPAR6, LPL, LRG1, LRPAP1, LRRC25, LRRC59, LRRFIP1, LSM2, LSM6, LTA4H, LTB, LTC4S, LY86, MACROH2A1, MAF, MANBA, MANF, MAP3K5, MAPRE2, MARCKS, MARCKSL1, MARCO, MB21D2, MBNL2, MCEMP1, MCFD2, MCUB, MEF2A, MEF2C, MEGF9, MEPCE, METTL1, METTL9, MGST1, MIEN1, MIS18BP1, MLH1, MNDA, MOCS2, MPC2, MPEG1, MRC1, MREG, MRPL16, MRPL18, MRPL21, MRPL32, MRPL36, MRPL4, MRPL55, MRPS12, MRPS16, MS4A4A, MS4A6A, MS4A7, MSANTD3, MT-ND4L, MT1G, MT2A, MTHFD2, MYDGF, MYL6, MYO1E, NBN, NCKAP1L, NDFIP1, NDUFA2, NDUFS1, NDUFS4, NEK6, NEMF, NEXN, NFE2L2, NFKB1, NFKB2, NFKBIA, NFKBIE, NHLRC3, NHP2, NIBAN2, NINJ1, NIPSNAP3A, NMB, NMI, NNT, NOC4L, NOL8, NOP53, NOP58, NOPCHAP1, NPC1, NPL, NR4A2, NRBF2, NRP2, NT5C3A, NT5DC2, NTAN1, NUB1, NUDT2, NUMA1, NUP153, NUP214, NUP37, NUP62, NUPR1, NXT1, OAS1, OGFRL1, OLFML2B, OLR1, OST4, OSTC, OTUB1, P2RX4, P2RX7, P2RY12, P2RY13, P2RY14, P4HA1, PA2G4, PAPSS1, PARP14, PDCD5, PDE4B, PDIA3, PDIA4, PDK4, PEA15, PEBP1, PECAM1, PELI1, PEPD, PFN1, PGD, PHACTR1, PHB2, PHF3, PHIP, PHLDA1, PHLDA2, PHRF1, PIK3AP1, PIK3C2A, PIK3R1, PIM1, PIM3, PIP5K1A, PJA2, PKIB, PLAAT4, PLAC8, PLAU, PLBD1, PLD3, PLEK, PLK3, PLPP3, PML, PMP22, PNKD, POLR1F, POLR2G, PPA1, PPHLN1, PPIA, PPIB, PPIF, PPIP5K2, PPP1CB, PPP1R14B, PPP2R3C, PPP2R5A, PPP4C, PRCP, PRDM1, PRDX1, PRELID1, PREX1, PRMT1, PRRC2A, PSMA3, PSMB3, PSMB5, PSMB9, PSMD7, PSME2, PSTPIP2, PTAFR, PTEN, PTGS2, PTP4A1, PTPN1, PTPN2, PTPRA, PYCARD, RAB11A, RAB11FIP1, RABGAP1L, RALA, RAN, RAPGEF2, RASGEF1B, RASSF5, RBM26, RBM8A, RDH11, RDX, RELA, RELB, RGS1, RGS19, RGS2, RHEB, RHOB, RHOQ, RIF1, RIN3, RIPK2, RNASE1, RNASE6, RNASET2, RNF13, RNF149, RNF213, RPAP3, RPL21, RPL23, RPL37, RPN1, RPS10, RPS27, RRP7A, RTCB, S100A10, S100A6, S100A9, S100B, SAMD9, SAMD9L, SAMHD1, SAMSN1, SARAF, SBDS, SCAMP2, SCAMP3, SCD, SCP2, SDC4, SDCCAG8, SDF2L1, SDS, SEC11C, SEC61B, SEC61G, SELENOK, SELENOP, SELENOS, SELPLG, SERPINB6, SERPINB9, SERPINF1, SERPING1, SESN1, SESN3, SETX, SF3B1, SF3B6, SH3BGRL3, SH3KBP1, SIGIRR, SIGLEC1, SIRPB1, SIRT2, SKAP2, SLAMF7, SLAMF8, SLC11A1, SLC15A3, SLC16A10, SLC25A38, SLC29A1, SLC2A6, SLC39A8, SLC40A1, SLC41A2, SLC43A2, SLC46A3, SLC4A7, SLTM, SMCO4, SNRNP27, SNRPD1, SNRPE, SNRPG, SNX13, SNX2, SNX5, SOCS1, SOD2, SORL1, SORT1, SOX4, SPARC, SPCS1, SPHK1, SPP1, SQOR, SRI, SRP14, SRSF2, SRSF7, SSNA1, STAB1, STAT1, STEAP4, STK17A, STK17B, STT3B, STUB1, SUB1, SUSD3, SYNE1, TAF9, TAGLN2, TAP1, TAP2, TAPBP, TARS1, TBC1D15, TBC1D4, TBCA, TBXAS1, TDG, TECR, TENT5A, TET2, TFEC, TFRC, TGFB1, TGFBI, TGFBR2, THUMPD3, TIMM17A, TIMM9, TIMP1, TKT, TLR2, TLR4, TM6SF1, TMBIM1, TMEM109, TMEM126A, TMEM131, TMEM150A, TMEM160, TMEM183A, TMEM258, TMEM59, TMSB10, TMX2, TNF, TNFAIP2, TNFAIP6, TNFAIP8, TNFRSF12A, TNFRSF18, TNFSF10, TNFSF12, TNS3, TOP2B, TOR3A, TP53BP2, TPM3, TPP1, TRAF1, TRAPPC2, TRIM26, TRIM69, TRPV2, TSC22D3, TSPAN14, TSPAN3, TSPAN31, TSPAN4, TTC1, TUBA1A, TUBA1C, TXNIP, TYMP, UBE2A, UBE2L6, UBE2R2, UPP1, USP34, USP53, UTRN, VAMP2, VAMP5, VASP, VAT1, VDAC1, VEGFA, VIM, VOPP1, VPS41, VPS4B, VRK2, VSIG4, VSIR, WAC, WARS1, WBP2, WDR26, WDR45B, WDR75, WTAP, YIPF3, YPEL3, YWHAH, YWHAZ, YY1, ZCRB1, ZFP36L1, ZFP36L2, ZKSCAN1, ZMYM4, ZMYND8, ZNF254, ZNF518A, ZNF791, ZNHIT3
Column: Supplementary_Data2.xlsx-P21120201_clusterMacrophages7_d-gene_id

Genes (529): A2M, ABCA6, ABRACL, ACTG1, ADAR, ADGRE5, AKR1B1, ALCAM, ALDH2, ALOX5AP, ANAPC11, ANP32B, ANP32E, ANXA1, ANXA11, AP2S1, APOE, APOL4, AQP3, AREG, ARHGDIB, ARL4A, ARL4C, ARL5B, ARL6IP1, ARL6IP5, ARPC2, ARPC5, ATAD2, ATF3, ATP5MJ, ATP5MK, ATP5PB, ATP6AP2, ATP6V0B, ATP6V0D1, ATP6V0E1, AXL, B3GNT5, BAG3, BCAP31, BCAS2, BCL2, BCL2A1, BHLHE40, BHLHE41, BIRC3, BLOC1S1, BLTP2, BRD2, BST2, BTG1, BTG2, C12orf75, C1QA, C1QB, C1QC, C1orf54, CA2, CALM2, CALR, CAP1, CAPZB, CCL17, CCL2, CCL22, CCL3, CCL3L1, CCL4, CCL4L2, CCL5, CCND3, CCNG2, CCNL1, CCR2, CCR7, CCRL2, CD14, CD1A, CD1B, CD1C, CD1E, CD2, CD207, CD52, CD55, CD59, CD63, CD69, CD74, CD81, CD83, CD86, CDC42EP3, CDK1, CDKN1A, CEACAM4, CEBPD, CENPF, CFL1, CFLAR, CHCHD2, CHMP1B, CHORDC1, CIAO2A, CISH, CITED2, CKB, CKS1B, CKS2, CLDN1, CLEC2B, CLK1, CLNS1A, CLTC, COMMD4, CORO1C, COX5A, COX8A, CPVL, CREM, CSF2RB, CSRNP1, CST3, CST7, CSTA, CTSA, CTSB, CTSC, CTSD, CTSH, CTSS, CWC15, CXCL10, CXCL2, CXCL3, CXCL8, CXCR2, CXCR4, CYB561D2, CYTIP, DCAF7, DDIT3, DDIT4, DDX3X, DDX60, DDX60L, DEDD2, DNAJA1, DNAJA4, DNAJB1, DNAJB4, DNAJB9, DNMT1, DOCK8, DUSP1, DUSP2, DUSP5, DUSP6, DUT, DYNLT1, EGR1, EGR2, EIF1, EIF2AK2, EIF4A2, EIF4A3, EIF4E, EIF5, EMP1, ENG, EPSTI1, ERH, ETF1, EVI2B, EZR, F13A1, FBP1, FCGBP, FFAR4, FGL2, FILIP1L, FKBP1A, FN1, FOS, FOSB, FPR1, FPR3, FTH1, G0S2, GABARAPL1, GADD45B, GBP2, GCA, GLB1, GNA13, GNPTAB, GPR183, GPR82, GRN, GSN, GSTO1, GTF2B, H1-3, H1-4, H2AZ1, H2AZ2, H2BC5, H4C3, HBEGF, HCAR2, HCAR3, HERC5, HERPUD1, HINT1, HLA-DMA, HLA-DPA1, HLA-DQA1, HLA-DQA2, HLA-DQB2, HLA-DRB1, HLA-DRB5, HMGB1, HMGB2, HMGCS1, HSP90AA1, HSP90AB1, HSPA1A, HSPA1B, HSPA6, HSPA8, HSPB1, HSPD1, HSPE1, HSPH1, ICAM1, ID2, IDH2, IDI1, IER2, IER3, IER5, IFI16, IFI27, IFI30, IFI44, IFI44L, IFI6, IFIH1, IFIT1, IFIT2, IFIT3, IFITM3, IFRD1, IGFBP7, IGSF6, IL1A, IL1B, IL1R2, IL1RN, IL2RG, IL7R, IMMT, INSIG1, IRF1, ISG15, JAML, JMJD1C, JPT1, JUN, JUNB, JUND, KBTBD8, KDM6B, KLF10, KLF2, KLF4, KLF6, KLF9, KLHL15, KPNB1, LAMP2, LAMTOR1, LDHB, LMNA, LMNB1, LTB, LY6E, LYZ, M6PR, MAFF, MAP1LC3B, MAP3K13, MAP3K8, MAPKAPK3, MCL1, MCM3, MDH1, MFSD1, MIF4GD, MKI67, MLEC, MRC1, MRPL18, MRPL33, MRPL51, MS4A4A, MS4A6A, MT-ND5, MT-ND6, MX1, MYADM, MYBL1, MYDGF, MYL12A, MYLIP, NAAA, NABP1, NAMPT, NCKAP1L, NDUFA2, NDUFA3, NDUFB4, NDUFC1, NDUFC2, NEDD9, NFE2L2, NFKB1, NFKBIA, NFKBID, NFKBIZ, NLRP3, NPTN, NR4A1, NR4A2, NR4A3, NUB1, NUCKS1, NUSAP1, NXF1, OAS1, OAS2, OAS3, OLR1, OPN3, OSM, OSTC, OTUD1, OTULINL, P2RY13, P4HB, PARK7, PARP1, PARP9, PCF11, PCLAF, PCNA, PDCD6, PDE4B, PDK4, PELI1, PER1, PFN1, PGD, PHACTR1, PHLDA1, PKIB, PKM, PLA1A, PLAU, PLAUR, PLBD1, PLEK, PLIN2, PLSCR1, PMAIP1, PNRC1, POLR1F, POLR2B, PPDPF, PPIF, PPP1R10, PPP1R14A, PPP1R15A, PPP1R15B, PPT1, PRCP, PRDM1, PRR13, PSAP, PSMB2, PSMB8, PTAFR, PTGER4, PTGS2, QSOX1, RAB31, RAB32, RAD51AP1, RAN, RASGEF1B, RBM39, RBX1, REL, RGCC, RGS1, RGS16, RGS2, RHOB, RIPK2, RNF130, RNF144B, RNF213, RPN2, RRM2, RSAD2, S100A11, S100B, SAMD9, SAMD9L, SAMHD1, SAT1, SAV1, SELENOK, SELENOW, SERF2, SGK1, SHISA5, SIRT1, SIVA1, SLA, SLAMF7, SLC18A2, SLC20A1, SLC2A3, SLC38A2, SLC3A2, SLC44A1, SLFN5, SMC1A, SMC2, SMC3, SMCO4, SNAI1, SNRPD3, SOAT1, SOCS1, SOCS3, SOD2, SORT1, SPCS3, SPINT2, SPP1, SPPL2A, SQSTM1, SRGN, SRP9, SRSF3, SRSF7, SSB, STARD7, STAT1, STK17B, STK38L, STMN1, STX11, SUMO2, SVIL, SYNGR2, TAGAP, TBCA, TCHH, TCP1, TIPARP, TIPE2, TK1, TM9SF2, TMBIM6, TMEM176A, TMEM176B, TMEM50A, TMPO, TMSB10, TMSB4X, TNF, TNFAIP3, TNFSF10, TNFSF12, TOP2A, TPX2, TRA2B, TREM1, TRIB1, TRIM22, TRPM4, TSC22D2, TSC22D3, TSPYL2, TUBA1B, TUBB, TXN, TXNDC17, TXNIP, TYMS, UBB, UBC, UBE2C, UCP2, UFL1, UQCR10, UQCRFS1, UQCRQ, USP53, VAMP8, VCP, VEGFA, WIPF1, WSB1, YBX3, YWHAH, YY1, ZBTB10, ZC3H12A, ZFAND2A, ZFAND5, ZFP36, ZFP36L1, ZNF267, ZNF331
Column: Supplementary_Data3.xlsx-P21120201_clustercDC2_1_diffgen-Table_SII_Differential_gene_expression_levels_of_cDC2_clusters

Genes (258): A2M, ANXA2, AREG, ARL4A, ARL5B, ATAD2, ATF3, ATP6AP2, B3GNT5, BAG3, BCL2A1, BHLHE40, BIRC3, BLVRA, BRD2, BST2, C12orf75, C1QA, C1QB, C1QC, C3, C3AR1, CA2, CCL17, CCL2, CCL22, CCL3, CCL3L1, CCL4, CCL4L2, CCL5, CCNL1, CCR1, CCR2, CD14, CD163, CD1A, CD207, CD44, CD55, CD63, CD69, CD83, CD86, CD9, CDK1, CDKN1A, CEBPB, CENPF, CHORDC1, CISH, CKS2, CLEC10A, CLEC4F, CLEC5A, CLK1, COXFA4L3, CSF1R, CSRNP1, CTSA, CTSB, CTSC, CTSS, CXCL10, CXCL2, CXCL3, CXCL8, CXCR4, DDIT3, DDX60, DDX60L, DNAJA1, DNAJA4, DNAJB1, DNAJB4, DUSP1, DUSP2, DUSP5, EGR1, EIF4A3, EIF5, ENG, EPSTI1, EZH2, EZR, F13A1, FAM111B, FCER1G, FCGBP, FCGR2A, FCGR2B, FCN1, FOS, FOSB, FPR1, FPR3, FTL, G0S2, GADD45B, GIMAP4, GLRX, GPR183, H1-2, H1-3, H1-5, H2AZ1, H4C3, HCAR3, HERC5, HLA-DMA, HLA-DQB2, HLA-DRB1, HLA-DRB5, HMGB1, HMGB2, HMOX1, HSP90AA1, HSP90AB1, HSPA1A, HSPA1B, HSPA5, HSPA6, HSPB1, HSPD1, HSPE1, HSPH1, ICAM1, ID3, IER2, IER3, IER5, IFI16, IFI27, IFI44, IFI44L, IFI6, IFIH1, IFIT1, IFIT2, IFIT3, IFITM3, IFRD1, IL1A, IL1B, INSIG1, ISG15, ITM2B, JMJD1C, JUN, JUNB, JUND, KLF2, KLF4, KLF6, LAP3, LPAR6, LTB, LY6E, MAFF, MKI67, MNDA, MRC1, MT2A, MX1, MX2, MYC, NAMPT, NEDD9, NFKBIA, NFKBIZ, NLRP3, NR4A1, NR4A2, NR4A3, NUSAP1, OAS1, OAS2, PARP9, PCLAF, PDE4B, PHACTR1, PHLDA1, PILRA, PLEK, PLIN2, PLSCR1, PMAIP1, POLR1F, PPP1R15A, PPP1R15B, PRDM1, PSAP, PTAFR, PTGER4, PTGS2, PTTG1, RAB31, RASGEF1B, REL, RGCC, RGS2, RHOB, RIGI, RIPK2, RNF213, RRM2, RSAD2, S100A11, S100B, SAMD9, SAMD9L, SCIMP, SERPINA1, SLAMF7, SLC38A2, SLCO2B1, SLFN5, SMC4, SMIM29, SNAI1, SOCS3, SOD2, SORL1, SPP1, SPPL2A, SRSF3, SRSF7, STAT1, STMN1, TAGAP, TFEC, TIPARP, TK1, TMEM176A, TMEM176B, TMEM51, TMPO, TNF, TNFAIP3, TNFSF10, TNFSF13B, TOP2A, TPX2, TREM2, TUBA1C, TUBB, TUBB4B, TYMP, TYMS, UBB, UBC, UBE2C, UBE2L6, XAF1, ZFAND2A, ZFAND5, ZFP36, ZNF331
Column: Supplementary_Data3.xlsx-P21120201_clustercDC2_2_diffgen-gene_id

Genes (355): A2M, ABRACL, ACTG1, AHNAK, ALOX5AP, ANKRD22, ANXA1, ANXA2, AP1S2, AREG, ARHGAP30, ARL4A, ARL5B, ATF3, ATP1A1, ATP6V1B2, B3GNT5, BAG3, BCAS2, BCL2A1, BHLHE40, BHLHE41, BRD2, BTG1, BTG2, BTLA, C1QA, C1QB, C1QC, C1orf54, C3, C3AR1, CADM1, CAPG, CCL17, CCL2, CCL22, CCL3, CCL3L1, CCL4, CCL4L2, CCL5, CCNL1, CCRL2, CD14, CD151, CD1E, CD207, CD52, CD63, CD69, CD79B, CD83, CD9, CDK1, CDKN1A, CEBPB, CEBPD, CENPF, CFP, CHORDC1, CITED2, CKS2, CLDN1, CLEC2B, CLEC5A, CLK1, CLNK, CORO1A, COTL1, COX7C, COXFA4L3, CPNE3, CPVL, CREM, CSF2RA, CSRNP1, CST3, CSTA, CTSB, CTSD, CX3CR1, CXCL10, CXCL16, CXCL2, CXCL3, CXCL8, CXCR4, CYB5R3, CYLD, CYTIP, DDIT3, DHRS7, DNAJA1, DNAJA4, DNAJB1, DNAJB4, DNASE1L3, DUSP1, DUSP2, DUSP5, DUSP6, EEF1B2, EGR1, EGR2, EIF4A3, EIF5, ERCC1, ETF1, EXOSC5, FABP5, FBP1, FCGBP, FCGR1A, FCGR2A, FCGR3A, FILIP1L, FLT3, FN1, FOS, FOSB, FPR1, FTH1, FTL, G0S2, GABARAPL1, GADD45B, GBP2, GCA, GLA, GLUL, GPR183, GRINA, GSTM4, GSTP1, H2AZ1, H4C3, HBEGF, HCAR2, HCAR3, HLA-DQA2, HLA-DQB2, HMGB2, HMOX1, HNRNPU, HPGDS, HSP90AA1, HSP90AB1, HSPA1A, HSPA1B, HSPA5, HSPA6, HSPA8, HSPB1, HSPD1, HSPE1, HSPH1, HTRA1, ICAM1, IDO1, IER2, IER3, IER5, IFI27, IFIT1, IFIT2, IFITM2, IFRD1, IL16, IL17RA, IL1B, IL1RN, IL2RG, IL4I1, IL7R, INSIG1, JMJD1C, JUN, JUNB, JUND, KBTBD8, KLF10, KLF2, KLF4, KLF6, LDHA, LGALS2, LIMD2, LSP1, LTB, LYZ, MAFB, MAFF, MARCKS, MCL1, MCM4, MED13L, MKI67, MPEG1, MRPS34, MS4A7, MSR1, MT2A, MYADM, NAAA, NAMPT, NECTIN2, NEDD9, NFE2L2, NFKBIA, NFKBIZ, NINJ1, NKG7, NLRP3, NMI, NR4A1, NR4A2, NR4A3, NUSAP1, OGFRL1, OLR1, OTUD1, P2RY13, P2RY14, PCLAF, PCNA, PDCD4, PDE4B, PDK4, PDLIM7, PHACTR1, PHLDA1, PLAU, PLAUR, PLEK, PLEK2, PLIN2, PLXDC2, PMAIP1, PNRC1, PPP1R14A, PPP1R15A, PPP1R15B, PRDM1, PRDX1, PTGER4, PTGS2, PTP4A1, PTPRE, RACK1, RASGEF1B, RASSF2, RGS1, RGS16, RGS2, RHEB, RHOB, RIPK2, RIPOR2, RNASE6, RNF44, RPL13, RPL14, RPL18, RPL18A, RPL21, RPL23A, RPL26, RPL31, RPL36, RPL6, RPL8, RPS11, RPS12, RPS28, RPS5, RPS7, RPS9, S100A11, S100A8, S100A9, S100B, SAMHD1, SAMSN1, SAP30, SAT1, SELL, SERPINA1, SGK1, SLAMF7, SLC18A2, SLC25A6, SLC2A3, SLC7A7, SLCO2B1, SLFN11, SMC4, SMDT1, SMIM26, SNAI1, SOCS3, SOD2, SPINT2, SPP1, SPRED1, SQSTM1, SRGN, SRP72, SRSF7, STMN1, STX11, SUB1, SUSD3, TAGAP, TAGLN2, TAP1, TBCA, TCP1, TFRC, TGFBI, TGFBR1, TIPARP, TK1, TMEM176A, TMEM176B, TNF, TNFAIP3, TOP2A, TRA2B, TREM1, TREM2, TRIB1, TUBA1A, TUBA1B, TUBA1C, TUBB, TUBB4B, TYMS, UBB, UBC, UBE2C, UBL3, UFL1, VAV3, VEGFA, WDFY4, XBP1, YWHAH, ZBTB10, ZFAND2A, ZFAND5, ZFC3H1, ZFP36, ZFP36L1, ZNF331
Column: Supplementary_Data3.xlsx-P21120201_clustercDC2_3_diffgen-gene_id

Genes (312): ABCA6, ACOT9, ADAM19, ALCAM, ALG2, ALOX5AP, ANKRD22, ANXA1, ANXA11, AOAH, APLP2, APOE, APOL4, AQP3, ARHGAP31, ARL4A, ARL6IP5, ATF3, ATP2B1, ATP6V1A, AXL, BAG3, BASP1, BAZ1A, BCL2A1, BCL2L11, BCL3, BIRC3, BRD2, C1QA, C1QB, C1QC, C1orf162, C3, C3AR1, CCL17, CCL2, CCL22, CCL3, CCL3L1, CCL4, CCL4L2, CCL5, CCNG2, CCR2, CD163, CD1A, CD1B, CD1C, CD1E, CD2, CD200R1, CD207, CD40, CD52, CD58, CD59, CD63, CD69, CD83, CD9, CD99, CDH1, CDKN1A, CEACAM4, CEBPB, CEBPD, CENPF, CHCHD7, CISH, CITED2, CKS2, CLEC2B, CLK1, CMTM6, CNTRL, COXFA4L3, CSF2RA, CSF2RB, CST3, CST7, CSTA, CSTB, CX3CR1, CXCL16, CXCL2, CXCL8, CXCR2, CXCR4, CYSTM1, DDIT3, DDIT4, DNAJA1, DNAJB1, DNAJB4, DPYSL2, DUSP1, DUSP2, DUSP6, EBI3, EGR1, EGR2, EIF4A3, ENTPD1, FBXO6, FCER1A, FCGBP, FCGR1A, FCGR2A, FCGR3A, FCN1, FFAR4, FN1, FOS, FOSB, FOXN2, FPR1, FSCN1, G0S2, GADD45B, GAPT, GGTA1, GIMAP4, GNA15, GNAO1, GNPTAB, GPR137B, GPR82, GPX1, GRINA, GSN, H4C3, HBB, HBEGF, HCAR2, HCAR3, HLA-DMB, HLA-DOB, HLA-DPA1, HLA-DQA1, HLA-DQA2, HLA-DQB1, HLA-DQB2, HLA-DRA, HLA-DRB5, HMGB2, HSP90AA1, HSP90AB1, HSPA1A, HSPA1B, HSPA6, HSPA8, HSPB1, HSPD1, HSPE1, HSPH1, HTRA1, ID2, IER2, IER3, IER5, IFIT2, IFITM2, IGSF6, IL1B, IL2RG, IL4I1, IL7R, INSIG1, IRF4, ITGAM, JAML, JUN, KCTD12, KLF10, KLF2, KLF4, KLF6, KLF9, KRT10, KYNU, LAMP3, LCP1, LIMD2, LITAF, LST1, LTB, LYZ, MAFB, MAP3K13, MARCKSL1, MCOLN2, MEF2A, MGAT4A, MKI67, MPEG1, MPZL2, MSI2, MSR1, MYBL1, MYLIP, N4BP1, NAAA, NAALADL1, NAMPT, NASP, NDRG2, NECTIN2, NFKBIA, NFKBIZ, NINJ1, NR4A1, NR4A2, NUB1, OLFML3, OTUD1, OTULINL, PARM1, PDCD10, PDK4, PHACTR1, PHLDA1, PHTF2, PKIB, PLAC8, PLAU, PLIN2, PLK2, PLP2, PMAIP1, PMP22, POLR1F, PPP1R15A, PRDM1, PRMT7, PTAFR, PTGER4, PTGS2, PXDC1, QPRT, RAB32, RALA, REL, RETN, RFLNB, RGCC, RGS1, RGS2, RHOB, RPL4, RUNX3, S100A4, S100B, SAT1, SDC4, SELENOS, SELL, SERPINB9, SGK1, SH2D4A, SLC18A2, SLC2A3, SLC31A2, SLC38A1, SMC4, SMCO4, SNAI1, SNX10, SOAT1, SOCS1, SPAG9, SPP1, SRSF3, SRSF7, STMN1, SUCNR1, SVIL, SYNGR2, TACSTD2, TAGAP, TAP1, TAPBP, TMEM176A, TMEM176B, TMPO, TNF, TNFAIP3, TNFRSF11A, TNFSF12, TNFSF18, TOP2A, TRA2B, TREM2, TRIB1, TRPC6, TRPM4, TXN, TYROBP, UBB, UBC, UBE2C, UBE2L6, UCHL3, UGCG, UPP1, VASP, VSIG4, VSIR, WSB1, ZFAND2A, ZFP36, ZFP36L2
Column: Supplementary_Data3.xlsx-P21120201_clustercDC2_4_diffgen-gene_id

Genes (762): A2M, ACADM, ACADVL, ACAT1, ACAT2, ACOT7, ACTL6A, ADAM9, ADGRE5, ADM, AHNAK, AHR, AKAP9, AKR1B1, AKR7A2, AMD1, ANAPC11, ANLN, ANP32A, ANP32B, ANP32E, APLP2, APOC1, APOE, AQP3, AREG, ARHGAP11A, ARL2, ARL4C, ARL5B, ARL6IP1, ARL6IP5, ARLN, ASF1B, ASH2L, ASPM, ASRGL1, ATAD2, ATAD5, ATF3, ATL3, ATP1B3, AURKA, AURKB, B3GNT5, BANF1, BARD1, BASP1, BAZ1B, BCL2A1, BCL2L11, BHLHE40, BIRC3, BIRC5, BLM, BLOC1S1, BRCA1, BRCA2, BRI3BP, BRIP1, BTG1, BTG2, BTG3, BTN2A2, BUB1, BUB1B, BUB3, C12orf75, C1QB, C1QC, C21orf58, C3, CACYBP, CALM2, CALM3, CAPG, CARHSP1, CASP8AP2, CBR3, CBX3, CBX5, CCDC14, CCDC167, CCDC18, CCDC34, CCL17, CCL2, CCL22, CCL3L1, CCNA2, CCNB1, CCNB2, CCNE2, CCP110, CCT5, CD14, CD1C, CD1E, CD207, CD37, CD40, CD48, CD55, CD69, CD74, CD80, CD81, CD86, CD9, CD99, CDC20, CDC25B, CDC45, CDC6, CDCA2, CDCA3, CDCA5, CDCA7, CDCA7L, CDCA8, CDK1, CDK4, CDK5RAP2, CDKN1A, CDKN2AIP, CDKN2C, CDKN2D, CDKN3, CDT1, CEBPD, CEBPG, CENPA, CENPE, CENPF, CENPH, CENPK, CENPM, CENPN, CENPP, CENPQ, CENPU, CENPW, CENPX, CEP295, CEP55, CEP78, CFLAR, CFP, CH25H, CHAF1A, CHCHD2, CHEK1, CHMP1B, CIITA, CISH, CKAP2, CKAP2L, CKAP5, CKS1B, CKS2, CLEC10A, CLEC11A, CLEC4F, CLIC2, CLSPN, CMTM6, COMMD4, COPS3, COX20, COX6C, COX8A, COXFA4L3, CPAP, CPVL, CSE1L, CSF2RA, CST3, CST7, CTCF, CTDSPL2, CTNNAL1, CTSD, CTSH, CXCL10, CXCL16, CXCL3, CYB5B, CYBRD1, CYTIP, DAPP1, DBF4, DCK, DCTPP1, DDIT4, DDX39A, DDX5, DDX50, DEGS1, DEK, DEPDC1, DHFR, DIAPH3, DLGAP5, DNAJC1, DNAJC9, DNMT1, DSN1, DTL, DTYMK, DUSP2, DUSP4, DUSP5, DUT, DYNC2I2, E2F7, E2F8, EBP, ECT2, EED, EEF1A1, EIF1, EIF5A, ENO1, ERH, ERP29, ESCO2, ETS2, EXO1, EXOSC8, EZH2, FABP5, FADS1, FAM111A, FAM111B, FANCI, FBXO5, FCER1A, FCER1G, FCGBP, FCGR1A, FCGR2B, FCGR3A, FDPS, FEN1, FGL2, FILIP1L, FN1, FOSB, FOXM1, FPR1, FTH1, FUS, G3BP1, GABARAPL1, GABARAPL2, GAPDH, GBP1, GGCT, GGH, GGTA1, GIMAP4, GIMAP7, GINS1, GINS2, GLRX5, GMNN, GMPS, GPAA1, GPR183, GPSM2, GRINA, GSN, GTSE1, GUSB, H1-10, H1-2, H1-3, H1-4, H1-5, H2AC14, H2AC20, H2AC8, H2AX, H2AZ1, H2AZ2, H2BC11, H2BC9, H3C2, H4C3, HACD3, HADH, HAMP, HAT1, HAUS1, HAUS2, HBB, HDAC2, HDGF, HELLS, HERC5, HERPUD1, HIRIP3, HJURP, HLA-DMA, HLA-DMB, HLA-DOA, HLA-DOB, HLA-DPA1, HLA-DPB1, HLA-DQA1, HLA-DQA2, HLA-DQB1, HLA-DQB2, HLA-DRA, HLA-DRB1, HLA-DRB5, HLTF, HMGB1, HMGB2, HMGB3, HMGN2, HMMR, HMOX1, HNRNPA0, HNRNPA2B1, HNRNPA3, HNRNPAB, HNRNPD, HNRNPF, HNRNPR, HNRNPUL1, HP1BP3, HPRT1, HSDL2, HSPA6, HTRA1, ICAM1, ICMT, IDH2, IER3, IFI16, IFI27L1, IFIH1, IFIT1, IFIT2, IFITM2, IFITM3, IGSF6, IL10RA, IL13RA1, IL16, IL18, IL2RG, IL7R, ILF2, IMPDH2, INCENP, IRF1, ISG15, ITGAX, ITGB3BP, IVNS1ABP, JAML, JMJD1C, JPT1, JUNB, KDM6B, KIF11, KIF14, KIF15, KIF18A, KIF20B, KIF22, KIF23, KIF2A, KIF2C, KIF4A, KIFC1, KNL1, KNSTRN, KNTC1, KPNA2, KPNB1, LAIR1, LAMP3, LCP2, LDHA, LDHB, LGALS1, LGALS2, LGALS3, LIG1, LIMD2, LITAF, LMNB1, LRR1, LSM2, LSM3, LSM4, LSM5, LSM7, LST1, LTB, LY86, LYN, LYZ, MAD2L1, MAFB, MAFF, MAPRE1, MARCKS, MASTL, MCL1, MCM10, MCM2, MCM3, MCM4, MCM5, MCM6, MCM7, MCM8, MEA1, MELK, MGST1, MGST3, MIS18BP1, MKI67, MND1, MRC1, MRPL17, MRPL37, MRPL51, MRPL57, MS4A4A, MSH2, MSH6, MTFR2, MTHFD1, MX1, MYADM, MYBL2, MYL12A, MYOF, MZT1, MZT2A, MZT2B, NAA38, NAAA, NACA, NAMPT, NAP1L4, NASP, NCAPD2, NCAPD3, NCAPG, NCAPG2, NCAPH, NCF2, NDC80, NDUFA2, NDUFB1, NDUFB6, NEIL3, NENF, NETO2, NFKB1, NLRP3, NME1, NOP56, NPC2, NR2C2AP, NR4A1, NR4A2, NR4A3, NRGN, NRM, NSD2, NT5DC2, NTAN1, NUB1, NUCB2, NUCKS1, NUDC, NUDT1, NUF2, NUP107, NUP37, NUSAP1, OIP5, OLFML3, ORC6, OTUD1, P2RY13, P2RY14, P4HB, PA2G4, PAICS, PAQR4, PARM1, PARP1, PARP2, PARPBP, PCLAF, PCNA, PDE4B, PDIA6, PFKL, PGP, PHF19, PICALM, PIGX, PKIB, PKM, PKMYT1, PLAC8, PLAUR, PLEK, PLK1, PLK4, PLP2, PMAIP1, PNRC1, POGLUT3, POLD2, POLD3, POLE3, POLQ, POLR2I, POLR3K, PPA1, PPIA, PPM1G, PPP1R14A, PPP1R15A, PPP1R15B, PRCP, PRDX3, PRDX4, PRIM1, PRKDC, PRR11, PSAP, PSIP1, PSMC3, PTAFR, PTGES3, PTMA, PTMS, PTPRC, PTPRE, PTTG1, RACGAP1, RAD21, RAD51AP1, RAD51C, RAN, RANBP1, RASGEF1B, RB1, RBBP4, RBBP7, RBBP8, RDX, RECQL, REL, RETN, RFC2, RFC3, RFC4, RFC5, RFWD3, RGCC, RGS1, RGS2, RIF1, RIPK2, RNASE2, RNASE6, RNASET2, RNPEP, RPA1, RPA2, RPA3, RPL10, RPL11, RPL12, RPL13A, RPL18, RPL19, RPL23A, RPL26, RPL27A, RPL30, RPL31, RPL34, RPL35A, RPL37, RPL39L, RPL5, RPL9, RPS11, RPS13, RPS14, RPS19, RPS23, RPS27, RPS27A, RPS27L, RPS29, RRM1, RRM2, RSAD2, RSRP1, RTN3, S100A9, SAC3D1, SAE1, SAMD9L, SAP30, SASS6, SCIMP, SERPINB1, SERPINB9, SGK1, SGO1, SGO2, SHCBP1, SHMT1, SIGMAR1, SIVA1, SKA2, SKA3, SKIL, SLAMF7, SLAMF8, SLBP, SLC25A39, SLC25A5, SLC29A1, SLC2A3, SLC43A3, SLC71A2, SLF2, SLFN11, SLFN13, SMAP2, SMC1A, SMC2, SMC3, SMC4, SMC6, SNRNP25, SNRPB, SNRPD1, SNRPD3, SNRPG, SOCS3, SOD2, SP110, SPAG5, SPC25, SPCS3, SPDL1, SPP1, SPTSSA, SRGN, SRP9, SRSF1, SRSF10, SRSF2, SRSF3, SRSF5, SRSF7, SSRP1, STK17B, STMN1, SUMO3, SUPT16H, SUZ12, SVIP, SYNGR2, TACC3, TANK, TCF19, TECR, TEX30, TFDP1, TGFBI, TIMELESS, TIMM10, TIPARP, TK1, TMED9, TMEM106C, TMEM109, TMEM160, TMEM97, TMPO, TNF, TNFAIP8, TOP2A, TOPBP1, TPGS2, TPI1, TPR, TPRKB, TPX2, TRA2B, TREM2, TRIM22, TROAP, TTF2, TTK, TUBA1B, TUBA1C, TUBB, TUBB4B, TUBG1, TXNIP, TXNL4A, TYMP, TYMS, TYROBP, UBB, UBE2A, UBE2C, UBE2S, UBE2T, UBL3, UBR7, UHRF1, UNG, UQCC2, UQCRQ, USP1, USP15, USP48, UXT, VASP, VDAC3, VEGFA, VKORC1, VMA21, VRK1, VSIG4, WARS1, WDHD1, WDR76, WEE1, XAF1, XBP1, XRCC5, XRCC6, YBX1, YEATS4, YPEL5, YWHAQ, ZDHHC12, ZFAND5, ZFP36, ZNF331, ZWINT
Column: Supplementary_Data3.xlsx-P21120201_clustercDC2_5_diffgen-gene_id

Genes (302): A2M, ACADM, ADM, AK2, ALDH2, ALOX5AP, AP1S2, APOBEC3C, AREG, ARHGDIB, ARL4A, ARL5B, ARPC5, ARRDC3, ATF3, ATF4, AXL, B3GNT5, BAG3, BCL2A1, BHLHE41, BIRC3, BLOC1S2, BRK1, BTG1, BTG2, C12orf75, C1QB, C3AR1, CA2, CCL17, CCL22, CCL3, CCL3L1, CCL4, CCL4L2, CCL5, CCND3, CCNL1, CCRL2, CD101, CD1A, CD1B, CD1C, CD1E, CD2, CD207, CD3D, CD40, CD44, CD48, CD55, CD83, CD9, CDC42EP3, CDKN1A, CEACAM4, CENPF, CFLAR, CH25H, CHMP1B, CISH, CKB, CKS2, CLDN1, CLEC10A, CLEC2B, CLK1, CLU, COX7A2L, COXFA4L3, CPVL, CSF2RB, CSRNP1, CST3, CST7, CSTA, CXCL10, CXCL2, CXCL8, CXCR3, CXCR4, CYRIB, CYTIP, DHRS7, DNAJA1, DNAJB1, DNAJB4, DUSP1, DUSP2, DUSP5, DUSP6, DUT, EAF2, EGR1, EGR2, EIF5, EMB, EMP1, EXOSC1, EZH2, EZR, FCGBP, FCGR2A, FCGR2B, FCN1, FOS, FOSB, FPR1, G0S2, GADD45B, GADD45G, GPR160, GPR183, GPR82, GRN, H2AZ1, H4C3, HCAR2, HERPUD1, HLA-DQA2, HLA-DQB2, HMGB2, HMGN3, HMOX1, HNRNPH1, HRH2, HSP90AA1, HSP90AB1, HSPA1A, HSPA1B, HSPA5, HSPB1, HSPD1, HSPE1, HSPH1, HVCN1, ICAM1, ID2, ID3, IER2, IER3, IER5, IFI27, IFIT1, IFIT2, IFIT3, IFNGR1, IFRD1, IGFBP7, IL18, IL1B, IL1RN, INSIG1, IRF1, ISCA2, ITM2C, JAML, JMJD1C, JUN, JUNB, KCNE5, KCNMB1, KLF2, KLF4, KLF6, LAMP3, LGALS3, LGMN, LMNA, LST1, LY86, LYZ, MAFB, MAFF, MARCKS, MCL1, MKI67, MLEC, MRC1, MSR1, MT2A, MYADM, MYL12A, MYL12B, NAMPT, NCOR2, NEDD9, NFKBIA, NFKBIZ, NINJ1, NKG7, NLRP3, NR4A1, NR4A2, NR4A3, NSD3, NUSAP1, OGFRL1, OPN3, ORMDL1, OTUD1, OTULINL, P2RY6, PCLAF, PDE4B, PDK4, PELI1, PGD, PHACTR1, PHLDA1, PKIB, PLAC8, PLAUR, PLBD1, PLD4, PLEK, PLEK2, PLIN2, PMAIP1, PNRC1, POLR1F, POLR2G, PPA1, PPCS, PPIF, PPP1R14A, PPP1R15A, PPP1R15B, PRDM1, PRDX1, PRELID1, PRMT7, PRR13, PTGER4, PTGS2, PTMS, PTTG1, RASGEF1B, RETN, RGCC, RGS1, RGS16, RGS2, RHOB, RIPK2, RNASE2, RNASE6, S100A4, S100A8, S100A9, S100B, SAT1, SDCBP, SGK1, SLAMF8, SLC44A1, SMC4, SMDT1, SNAI1, SNAPIN, SOCS1, SOCS3, SOD2, SPP1, SRSF7, SRSF9, STMN1, SUCNR1, TACSTD2, TIPARP, TK1, TM9SF2, TMEM176B, TNF, TNFAIP3, TOP2A, TRA2B, TREM1, TRIB1, TRPM4, TUBA1A, TUBA1C, TUBB, TUBB4B, TYMS, UBC, UBE2C, UCP2, UQCR11, UQCRFS1, VEGFA, VSIG4, YBX3, YWHAH, ZBED5, ZBTB10, ZFAND2A, ZFAND5, ZFP36, ZNF124, ZNF331
Column: Supplementary_Data3.xlsx-P21120201_clustercDC2_6_diffgen-gene_id

Paper: PMC12149705 (part 2 of 2)
